Paper: PMC12795990
Source: Rummagene, which extracts columns of genes from supplementary tables. Genes are given as human symbols even where the study used another organism, and not in the table's order.

Column: JCLA-40-e70136-s002.xlsx-S2-Supplementary_Table_S2_SNP_for_41_circulating_cytokines
Genes (24): CXCL1, KITLG, CSF1, CCL7, IL4, CXCL9, CCL2, IL17A, CCL5, IL2RA, TNFSF10, IL6, CSF3, CCL27, IL2, IL7, IL10, IL13, VEGFA, IL5, HGF, IL18, IL9, MIF
